Paper: PMC10699447
Source: Rummagene, which extracts columns of genes from supplementary tables. Genes are given as human symbols even where the study used another organism, and not in the table's order.

Column: fpls-14-1180472.nxml--Groups
Caption: classification annotation of eight golden Camellia species of rhizosphere microorganisms was statistically analyzed ( **Table 2**)  The information of species classification and annotation in rhizosphere microorganisms of 8 species golden CamelliaCNICEUCTUCPACPUCPECGRCLI
Genes (5): CPA1, CLU, NT5C1A, CPB2, CPE
